Gene lists read by software from the paper's tables and supplementary files (Rummagene). Names were converted to human gene symbols, whatever the organism studied; row order is not kept.

Genes (295): CRHR2, CNGB3, HGF, HSD17B3, ARHGEF18, CHRNB4, WNT3A, CACNA1C, OAT, PROP1, MAPK13, DNMT3A, WNT5A, CDKN2B, NEK3, PSMD7, H1-3, ESPL1, TCAP, AURKA, BAX, ADAM10, DNAI2, MTRR, POLR1F, SATB2, CD38, SLC25A19, PTGS2, H4C8, MIS12, BCAS3, DNAAF11, DCTN3, RBCK1, IDNK, AIMP1, BCL11B, ARFGEF2, SYF2, SLC31A2, RFC5, CASR, RRAGB, HTR2C, MAML3, RAF1, GPM6A, QRFP, VPS37C, ATP6V1C2, H3C15, GNAO1, RAB3IP, KL, TDP2, HRK, RAB11FIP5, PRMT5, METAP2, LTB4R2, HIPK3, DYNC1H1, CCNK, MECR, STMN1, WFDC2, CLIC1, FGF14, C1QTNF3, MICAL2, RCOR1, PRKAR2A, ARFIP1, BLOC1S5, ELP3, PIK3CG, CUL3, HSP90AA1, ADGRA2, MINK1, TAF1, ZFP57, LAMA2, GNB2, EIF3J, CPTP, ILK, BAIAP3, BAD, KCTD16, SIGMAR1, ENSA, ALDH2, ASPM, CYB5B, SUPT16H, NELFA, ADRA2A, IDI1, UBD, EGR2, KRIT1, F2RL1, WHRN, HES1, ATP11A, ISY1, NEBL, HLA-DMA, FEZ2, CREB1, SNAPIN, BBS4, RNF10, PDE2A, PROX1, YARS1, RPS6KA5, EIF2B2, ARHGAP4, TGFBR3, KIAA0753, KCNH5, PLOD1, H3C2, AP3B2, BCL2A1, CSNK1D, POMGNT2, CCL3L3, TEP1, STAT6, FN1, ZNF418, CRHR1, CD40LG, GPR65, FDXACB1, PGRMC2, E2F1, IKBKB, KIF11, STK38L, URI1, DROSHA, ADAMTS12, HEYL, ATP6V0E1, NOC2L, HDAC4, CST2, MAPRE2, PRKACB, MFN2, AK4, FZD2, PSMA4, SMPD1, ZNRF3, IL13, LMO7, PLXNB2, GCH1, SLC6A2, ENTPD1, RNF2, ATP13A1, HSPA8, PDGFD, GTF2I, CACNA2D1, NEUROD6, AKR1C3, PMAIP1, CYFIP1, MYADM, NDUFB10, PTGDR, BBS10, BBC3, RHOB, RAPGEF2, RPL17, CYP2E1, HERC3, OSBP2, PPP1R16B, STK39, KCNQ2, SMAD2, LSP1, IMPDH1, TSC2, NFIL3, PPP1R1B, TNFSF14, SPAST, NNT, ABCB11, BCAP31, LSM3, KCNJ16, DESI2, LGALS9, GPR12, CCN1, DAB2IP, KDR, SNAP47, NKX2-3, MYOG, RND2, RYK, UBE2L3, HHEX, CBFA2T3, ARFGAP3, IL20RA, INPP5E, AGTRAP, ADIPOQ, CXCL6, PDPK1, RIPPLY1, C3, IGSF6, R3HDML, DYNLL2, MAP2K2, GCSH, KRT84, PRSS12, CHUK, KAT8, AASDHPPT, ARID4A, OXA1L, ADRA1A, TP53, TGFB1, OR5B21, KCNH2, NBN, ADH7, IKBKE, ZCCHC17, MNAT1, ZFAND6, CDK5R2, PARK7, CLCN4, NGEF, KCNQ1, BCL2L1, OR2L5, PTTG1, TAF4, USP18, ANO3, CLASP1, TBC1D8B, NF1, PLA2G4F, TNF, FHOD1, TLR4, SPATC1, TWIST2, PAK2, TAP1, HDAC1, SARNP, EARS2, TADA3, STARD3, NEUROD1, ELF5, FGF2, IL4, SS18, STC1, TICAM2, PIGV, RAB23, AMBRA1, VIM, SYTL4, RNF4, CABP7, ADCY3, PATZ1, GORASP1, PAK3, OR4C13
Column: pone.0200003.s006.txt--Unnamed_520

Genes (300): KCNS3, EHD3, APOA4, CDK10, SLC30A1, SPRY1, PRKAR2B, LPCAT1, LRRK2, CACNA1F, SNAPIN, MEF2C, ADRB2, SEC24B, MPLKIP, WDPCP, HMGCR, NUCLEOLIN, PRAMEF10, PTPN6, IFNA14, RPL36, ZC3H15, EP300, UBE2B, NIM1K, ZDHHC9, MAPK11, CP, CBX6, RHEB, RGCC, DYRK2, GCNT1, OTX2, CCR7, NOP14, SLC9A5, UBXN8, SDHAF2, FRMD7, DYNLL1, OR2B3, COL1A2, SPAG9, MYH14, RYR1, QKI, GGT5, LAP3, UBE2S, CCL20, OR8B8, EZR, FBXL12, KRT10, ATP1A4, PRDM5, MIDN, BMP1, PTN, STXBP2, GSK3B, LYN, APOA5, PPIH, HDAC1, RAB7B, ANKRD17, ERBB2, PLA2G7, PLD6, DLG4, CNOT4, CPNE6, RHOD, ASH1L, SNX27, TWIST1, CLCC1, AIF1, MCOLN2, FBF1, FHL2, TRIM21, RAPGEF2, ARHGEF16, ACVR2A, ZIC1, GRIK3, CBFA2T3, TICAM2, TRMT112, PIK3R1, COX6A2, PTPN11, CD74, LHX3, PRKAG3, S100P, DIABLO, SOX30, OR2A5, GZMK, SERPINA1, PRKACG, EFNB2, ADH7, MYOT, IFNA2, PLK3, SLC18A3, ATP5MC2, PRKACB, CATSPER3, TAS2R31, DCXR, EEA1, DISC1, NFIL3, RRAS, PRAMEF15, NDRG2, PPP1R12A, UBR1, ABAT, RUVBL1, RAB8A, ABCA4, PPCDC, CD180, BDH1, MITF, ATP1B1, MR1, STK36, TSPYL2, RPS12, SERPINA12, CRIPTO, CD14, E2F3, TFPT, DAGLB, ITGA1, SGK3, GNLY, SOD1, RNF2, TP73, GPM6B, SLC25A29, CCL5, NCOR1, PELP1, SLC22A2, UQCRQ, SFXN3, LZTS1, MRPL27, VPS28, MCU, USP13, SLIT3, PLD2, SPG21, UBR5, SH3GLB1, MID2, SPCS2, KCNC1, SRSF5, HLA-DMB, GDF3, CSK, ZFPM1, IL4, OGT, CHRAC1, ARPC5L, RPL11, RORA, KAT8, NRP1, XBP1, AQP9, PRMT3, CDC27, CSNK1A1L, FUOM, SMN2, HMGB2, BMP8A, CCL19, ASB12, PPFIA2, EMD, PTGER3, SARNP, UVRAG, SPSB4, SPINK13, FKBP1A, AKAP4, ALYREF, ATP8B1, MXD1, SYT12, RAP1A, PSME2, HNRNPA0, ORC2, SART1, PRKCE, PPM1F, XRN2, CAV3, FOSB, EARS2, KIF20B, SETX, CDK9, IFNG, AOPEP, TYRO3, CTSH, SOCS1, ALOX5AP, AZGP1, CEP250, GOT2, OR2M2, TRMT61B, CDX2, CDA, CCT3, MECP2, PSMD12, ZC3HC1, LGALS3, JAM3, SETDB2, CREBBP, HMGA1, PSMD8, SIRPA, MILR1, RAB3A, THY1, PEX12, RPH3A, AHR, TGFBR1, ESR2, DTWD2, ADAMTS12, GNA11, KALRN, CDK2AP1, SIX5, SUPT3H, SEC24C, EPHX2, GAPDHS, NEUROG3, F8, LUM, EIF4B, MSH6, EPHB1, ZW10, RAPSN, COX6A1, UHRF1, DNAJC5, TBK1, EFNB1, HDAC6, PPP6R3, MYO1D, CDK8, SLC7A11, PEA15, EEF2K, CNGB3, TERT, STING1, APP, TRAF6, NPR2, SNX33, AJAP1, CXCL3, KMT2A, SLC12A9, TOPORS, PPARA, OR52B6, TRPM4, FKTN
Column: pone.0200003.s006.txt--Unnamed_521

Genes (301): ZNF385A, IFNK, PRKX, LHX3, MAVS, GHR, ANAPC16, KCNN4, ADM2, INSR, ERC1, ENAH, SCYL1, PFDN5, MYH11, FBXW7, DNMT1, SLCO1C1, CRIPTO, CCR6, IFT27, DAB2IP, AP3S2, TUSC2, NLRP1, CASP7, LEO1, MRPS5, TAS2R16, GLRB, CACNA2D2, NME1, TBC1D10B, DMRTC2, CCR4, ID3, SNAPIN, MAST2, TBR1, ARPC1B, CRCP, SMARCE1, TIPRL, FABP9, RASA1, TCTN1, LHX2, MAP2K6, CD36, GPR55, KCNC2, DZIP3, ATXN10, UGT2B15, NDOR1, TRIP6, CPNE6, SMAD2, IL12B, NTN4, AKT1, SSH1, LYN, PEX19, HEYL, PABPC1, ABHD10, DEFA5, DENND2B, CYP1A1, LTA, MTNR1B, NR2E3, AHI1, CALHM1, NIPSNAP1, LEP, SYDE1, SLC5A4, LRP4, TIRAP, HLA-DRB3, BHLHE41, SP100, IP6K1, ATXN3, CEP170B, MAP3K13, HEATR1, ITGB7, NEO1, ANKRD1, APTX, NKIRAS2, PDE6B, HES1, TP53RK, TRPV1, NDUFS6, CLIC2, ZFY, STX3, IZUMO1R, CHRNA9, KPNA1, SIRT1, PENK, HES5, AMBRA1, MDFIC, MOS, EIF4EBP1, PANK3, NUP98, EIF2AK2, PAWR, CTIF, SNX9, TGFB1, CDK7, ALOX5AP, MAGEE1, KLF4, TFEB, ELP6, PBX2, ADRB2, NRG1, ACTN2, LRP1, EHF, RDH13, COL7A1, PEX11A, PDIA3, HHEX, NEDD4, SGPP1, CCR1, TRIM22, BMP15, DNAAF19, CXCR5, TET1, ARHGEF37, CRY2, TBX21, CLDN3, CAPN3, BTBD10, TSNAX, MEGF6, YWHAG, SAXO1, CTSW, HLA-DRB1, FRMPD2, ITGA3, EPHB4, ARRB1, OR2J3, PACSIN1, CHM, PSMC5, PDGFC, PSEN1, PHYH, TIAM1, TAS2R41, ATP2C2, ITGB3BP, CLSTN1, LBP, OR4C5, ERBB3, MAP2, ETV3, NIN, DEDD, TACSTD2, MKS1, RAB1A, CCDC62, LHB, CACNA2D1, SLC38A1, LRRK2, CTNNB1, ANO6, RNF144B, MALT1, MERTK, CST3, HDAC6, RAB8B, PAM, PFKFB3, PDCD6, ITGB1BP1, NRARP, NAIP, OTX2, THRAP3, LGSN, LPIN3, TRPC3, XYLT2, ETS1, SLC27A2, TSC2, IGF2BP1, SYNJ2BP, SUN3, ZCCHC8, CSF1R, RPL31, KLHL40, USP21, NDUFB3, DUSP15, LRRC4B, IFNL1, H1-6, NDUFA2, TPR, TM9SF1, DOCK2, UGT1A1, HRH1, GALP, BAD, RAN, FZD4, PPP1CB, SULT1B1, ALKBH1, MAPK13, RAB11A, SGK1, TEAD3, CDKN2A, SCEL, TPK1, OR4D10, GNB1, HNRNPD, DTX3L, OR10G8, YKT6, ELF3, NKX2-1, CCL2, USH1G, ZDHHC5, SYN1, PICK1, SF1, SNTG1, TRMT11, RPL41, CALN1, PHF2, ATP8A2, DUSP2, DDIT3, L3MBTL4, FBXW11, PEX5, SIM1, THOC1, OR6F1, LIPT2, SRD5A1, MYO9A, GGT1, CHD8, HGSNAT, RPF1, RNF8, H2AC6, TBC1D30, NKD2, ACVR1, MFN1, MAPK1, ATP2A2, VTI1B, MEF2A, CHRNA4, ADA2, RNASE3, DRD5, PDCD4, SOX11, ABR, NAE1, AIRE, SNX17, TNFSF15, FYB1, NDC1
Column: pone.0200003.s006.txt--Unnamed_522

Genes (295): SLC17A7, MCFD2, ADD1, ATP2B1, WDR48, FNIP1, RPS6KB1, PIK3R2, ASH1L, RAB8A, GSTA2, FKBP1B, UBE3C, KRT73, IDO2, CUL3, NEFH, SLC12A2, RAB3GAP1, SIGMAR1, GTF2H3, STX12, ANK2, PIK3R4, RAB6A, NKX2-8, MAN1A2, CTNNB1, EIF2AK3, PSMB11, EGR1, M1AP, TLR8, PDYN, TDRD1, POLA1, HOPX, IL15, SLC11A2, MYH8, XCL1, TPCN2, KCNA5, GIPR, CLDN25, WDR81, AAR2, MAP4, GGPS1, ZAP70, CPEB1, LPXN, AVPI1, TLX3, PCK1, MAP6, PTPRO, UQCC1, MMAA, CACNA1E, TNFAIP1, TULP4, CLN3, NRP1, IBTK, CD248, ESRRA, RUSC1, BMP3, ACER2, CHRNB1, TRIM36, NSG1, GNA13, FOXF1, GTF2H2, PHACTR2, MYD88, FMOD, NTS, AQP8, CPE, CHCHD7, OR14J1, LHCGR, LDOC1, VPS16, ATP6V1D, EEF1A2, SLC9A8, MNDA, HOXB13, NPY5R, LONRF1, BBS7, SETD1B, FLT3LG, OR5H15, COA3, MIF, RPS27A, ANKRD49, CCDC68, MOS, CREBBP, WNT3A, STX7, XRCC1, MTMR4, DYRK1B, CACNA1F, KRAS, CXCL10, CNOT6, DLX5, RIOX1, FLRT1, SFRP1, CSF3R, UTY, PHPT1, PAFAH1B3, PSMC4, PDGFC, AVP, OR5A1, BGN, NOD1, PPIB, MRPL41, PRKCI, ATP1A1, PTGS1, JAK2, EGLN2, STK40, PTBP1, UCK2, TCIRG1, NEDD4, BCAN, H4C15, CRTC3, IL38, TAB1, GLA, TTC17, CD80, TNFAIP3, COX4I2, LMO1, TBCD, DISC1, KLHL30, SPINT1, SHMT2, SEC24C, PLSCR1, COX20, ZKSCAN8, BRSK2, CCKBR, ERCC2, ARHGEF9, FGF7, LAMP1, DBX1, LRRK2, HLA-DRB1, TFDP1, XRCC2, KCNT1, HRC, HDAC3, OR8J2, ALKBH5, TENM4, SP100, PRC1, AHNAK, CHRNA9, H2BC15, LAMP3, FGF13, LVRN, LMO4, HSPE1, TAF8, ACVRL1, OGN, ELANE, CAMK2A, SLC34A1, OR7E24, LRWD1, SCUBE1, CITED2, GPER1, FBXO10, IGFBP3, ROCK1, LGR6, ENTPD4, CLTCL1, RASGRF1, U2AF1L4, CCKAR, IRGM, FGA, PHF8, NKX6-3, NEU4, GPX8, NRCAM, FLT3, CDKN1A, PHF21B, TMEM59, DLG1, GDF3, CDC6, CHDH, HTRA2, FIGNL1, ACAD9, HDAC6, PPARGC1A, AXIN1, TNFRSF12A, TP53INP1, CLIP1, RAD51C, NUP153, USF1, PTEN, NMI, RPL7L1, MAPK8IP3, RTN4, HOMER1, GBF1, EEF2K, GGTLC1, SNCA, LMNA, RMDN3, NUP133, CHRNA7, HEG1, FUCA2, SLC35B3, DYRK1A, ATP2B4, AGT, ESRP1, UNCX, OR7G1, MAP3K6, WNK2, DYNC1I2, WNT10B, SF3B4, COG7, SULT2B1, BBS2, TAAR5, COX6B2, SRC, NRGN, GSK3B, TRIP4, LRP8, DLL4, DAB2IP, HACD3, EVI5, RPIA, APOBEC2, TSPAN32, EFEMP1, INSL4, GAS2L3, FBXO43, AKIRIN2, CAPN2, ADAM20, KL, OVOL2, MAP2K5, NUTF2, ADA, TNIP1, IQGAP2, STYX, NPLOC4
Column: pone.0200003.s006.txt--Unnamed_523

Genes (298): HDAC8, SREBF2, OR2H2, HNRNPF, DDOST, SERPINB7, SOD2, NANOS3, CPEB1, SEMA5A, SOX9, URI1, LPIN2, VTN, TCN2, MRPL2, RBX1, DNAJC9, MEF2A, DLX5, GRTP1, PTGDR2, CD74, CARD11, TSKU, SEMA4G, NDUFAB1, BRSK1, CHMP4B, CUBN, DYNC1H1, OR5AU1, EHD2, LGMN, TOP1, MMP19, SLC39A4, UBE2E1, WDR47, CUL4B, PPP2R2A, PRKCB, TMF1, PAX7, LMO4, TMED3, NGF, SNX6, CRY1, SLC25A5, RINT1, BMP10, MAP2K1, ATOH8, SIRT1, SGSM3, HTRA2, TBC1D5, FGF4, UTP23, IL36B, RBPJ, MLF1, MRGPRX2, HCRT, PMPCA, MYO1C, PHLDB2, FBXW11, DMRTC2, FADD, PEX26, AURKC, ST3GAL4, TBX1, RBM27, FZD8, NDUFC1, COL6A6, ZNF691, TRIB1, SHH, CBL, POLR2F, RPE65, FBLN5, IRF1, CCNE1, SHISA5, ATP6V0A4, STAT5B, IGF2BP1, ZBED11, GAK, OR7A5, ARCN1, SLC1A3, TP53INP1, ATF4, AGTR1, PVR, TNFSF4, PTPN6, COBL, WNT1, IVD, RPL28, NBL1, KCTD2, MID1, MCU, AFG3L2, NEBL, MIF, FGA, TAF11, FGFR1, CHD8, SNAPIN, RPS7, RHBDD1, IBTK, SMYD2, HID1, OVOL2, TFRC, PAQR7, BGN, DLG1, TMEM17, GPI, LRP4, SYN1, CUL1, TRNAU1AP, H4C9, MRPL28, MTCL2, NOS1, SKA3, CA2, IL23A, GLI3, FCN1, BDH2, PHB2, USP42, PSMD10, GPER1, KNSTRN, PHF1, GNL3, KCNC4, MT3, COL25A1, GMCL2, INO80E, GLRX, CLN6, MAP4K2, OR2T10, TERB1, OR2A7, CGREF1, TNNT2, SMO, BAZ1A, SLC26A9, PGLYRP3, HLA-DRA, PRL, WNT5A, LRRTM4, OSM, ALDOB, OLFM4, KRT15, PCDH8, NR2F6, ACSM6, SLC35F6, MPO, TSSK6, ROS1, CTNNA1, DYNC1I2, NOTCH1, CPT1C, CD6, CPLX3, ETNK1, ACOD1, NOX4, ASF1B, PSMD6, PFN1, P2RY1, GATA2, SRI, DDX42, ATP9A, CFAP74, UBE2G2, EPYC, CXCL10, ARRB1, TRAF6, GNA12, GBX2, OR10C1, INHBB, ARF4, BCL10, AVPR2, CELF4, HAUS5, ERBB3, CEP192, MANF, MLLT1, ARPC1A, CCNQ, CR1, MRPS23, LAMP3, TMEM59, PIH1D1, UGT2B28, ARFGEF1, CYP26B1, TNF, ARC, TRIM22, TNPO1, KCNQ5, OPRM1, SEZ6L2, ZMIZ2, MAPK3, SHC1, SPINK1, CUX2, COL11A2, COQ8A, PREB, USP6NL, KSR1, PADI2, GLI2, TESPA1, DNAJA3, RANBP3L, DPPA3, UQCRC1, SYCE3, PPP1R15A, NR1I3, B3GNT2, ATP6V0A1, VEGFA, RAB11FIP1, VDR, TTLL5, PTPRJ, GCNT3, CCR5, PIK3CG, CCND2, VPS26C, LILRB1, GPHA2, GTF2H2C, UBN1, MEN1, KIF13B, EPB41L5, RABGAP1, RPL31, SSTR4, CRHBP, BRINP3, TCTN1, OR3A2, CD1A, ONECUT3, PLXNB1, OR5AR1, BAK1, TRAPPC10, DAXX, PHGDH, XBP1, GPT, SNX14, PKDREJ, CHRM4, PAK1, NOTCH2
Column: pone.0200003.s006.txt--Unnamed_524

Genes (302): SYT11, WNT9A, TAS2R1, ATP6V0C, SEMA6B, EPGN, KDM6B, TTC3, ARRB2, HLA-E, BMPER, CAV1, DRP2, ST3GAL6, RAPGEF2, SLC12A7, PEX13, ADGRE3, SNX10, DEFA5, ENTPD3, UCHL1, PAK3, APP, NODAL, ATP1A1, RAB10, PIGV, TNFSF8, SPTSSA, RPS6, HIPK1, HMGA1, RPL23A, ADIPOQ, FOS, RNF168, CTDNEP1, ACSM5, AXL, ATG4C, SLC1A1, TPR, MAP7D1, RPS3A, CEP63, OR6S1, SERPINE1, CD74, SLC10A1, MAPK11, TRIM28, PHLDB1, TBC1D23, OXT, DMAC2L, EOMES, PAX4, SEMA5A, PLCD1, ABHD4, UBN1, GRIA1, TGFBRAP1, RASGRP4, PRKCD, UBA7, FSCN1, FBN2, PDGFRL, ENO2, SRCIN1, RPS3, ARFRP1, OGDH, TNFAIP3, GPR87, PAF1, RAB11B, COL5A1, STAT3, APC2, SPART, OTUD5, TYROBP, KEAP1, HPN, PDE8B, ATP2A1, TCIRG1, BPNT2, RAB1B, TAS2R50, SI, CACNA1I, IL11, MGST2, MID1, XYLT1, SLC25A32, PRKN, KCNB1, DIS3L2, NKX1-1, GPX7, PROZ, ADCY2, SOX18, PPIA, DCX, PSMB8, CREB3L3, PFKFB2, SDF2, TERT, SDCBP, PVR, ADCY3, CD79A, INPP5K, HTT, DYRK2, MAP3K10, MAP3K1, COX6C, UBE2S, POLR3B, PRNP, SRPX2, DKK2, TPRG1L, CREB3L1, RPL5, CA12, AGT, AMER1, CDK16, ADORA1, MRTFA, B4GALNT2, NCKAP1L, SIRT1, AKR1C1, NAMPT, RPS27L, FGF2, CAPN8, EPHB3, CBL, TRAIP, ROPN1B, THOP1, TRIM24, IL20, RFC5, KCNJ4, HLA-DRB1, PDGFA, YWHAE, RAD50, FBXW11, SEMA6C, CER1, CLCA4, ALX4, ANKRD2, DGAT2L6, CNTRL, LTF, OPTN, DIS3, CPS1, TARS2, CAMK1, HOXA7, CTNNB1, NCLN, SFRP1, TSPAN8, RAC1, OPN1SW, GDF9, STEAP3, HNRNPC, NSD2, ABCB4, FAS, P2RX1, LIF, DGKZ, MYO6, PER1, OR5M3, MMGT1, HIP1R, OR13F1, ODAD2, HOMER1, FBLN1, EDAR, KANSL1L, KLF12, TENT4B, NAPA, EDN2, OR51T1, GPI, FKBP4, LALBA, TMEM175, FUT8, VCAN, BBS7, KIF13B, CEBPB, MTHFR, GATA3, MYCL, HAP1, FHIT, EPHA1, GPC1, MAPK1, SOD3, SLC39A10, GNA15, AKT1, ZDHHC8, KRT17, SNCA, PKD2L2, ADO, CNN3, EIF2AK3, HKDC1, SLC1A5, CCL22, CSF2RB, PTPRF, VWA2, CEP164, PPP1R27, RASSF2, OR5H14, NUDT7, CHMP4B, NFATC2IP, SRPRA, SVIP, CNTF, TES, SCRT1, AK7, SCAF11, SMO, SPTBN4, SH3GL3, EIF3J, LEFTY1, CCNE1, KCTD13, CHMP5, F3, MSN, BAK1, RPS27A, B3GALNT1, OR2A2, ICE1, XPO5, POLR3D, NPAP1, RRAGA, BATF2, NR2C1, MMP23B, RXRA, CIB1, CDK5RAP2, ERN1, ACRBP, SYNCRIP, MDM2, PEMT, HMMR, PSMD12, GLOD4, RPL31, MADCAM1, TRRAP, PADI2, ABCA9, KCNAB2, POLR2L, HCAR1, MYOD1, CDH13, GPX1, CCND1, BAG4, PSMC1, EIF2B4
Column: pone.0200003.s006.txt--Unnamed_525

Genes (297): KIF1A, SIRT1, PTPMT1, EFNA2, OOEP, UCP1, SHFL, PAPPA2, BRK1, CLP1, FLNA, KIF26B, OR51A4, ACTR3, ZNF675, CYTL1, C5AR1, LDHA, FRY, EID1, BAIAP2, UBASH3B, LALBA, POSTN, GIMAP2, HSP90AB1, IQGAP2, DACT2, FECH, LAX1, PLCB1, CEMIP, IGF1R, PAPOLB, FOXK2, KCNE2, RAD51, NAGLU, ENTPD2, CNTN2, NACC1, CDK5R1, CES3, MYOZ2, MAPK3, APLP2, HTR3C, ACTRT1, DUSP10, GATA1, MMP16, PYCR1, STXBP3, COL1A1, MBD5, RHO, BAIAP2L2, CAMK4, TLR9, LIMS2, FBXW11, KCNH3, VPS26A, GSTP1, MTNR1A, IFT74, MTF2, VAMP7, SETMAR, RNF216, ZCCHC17, ARHGEF2, PDGFRL, TLR4, AKT2, CSNK2A2, ARFIP1, VPS18, MAPK7, ATP8B1, RNF121, ZBTB1, OR8H3, TYRP1, PDE2A, PATL2, ATP6V0C, SNAP25, CCDC88A, CMTM5, SLC30A10, PAWR, BACE2, TRAPPC8, SMARCA4, CD151, PHF11, ZNF384, PDIA5, PAG1, RPS27A, BAX, F2R, KDM2B, DTWD2, CEP19, AWAT2, GFI1, URI1, PRKCA, SMARCA1, TIRAP, OR4D5, SMG5, EHD3, GLMP, TNNI2, DRD4, XCL1, PPP4R4, HCK, TTBK1, ITIH4, OSBPL7, DNAH17, MACROH2A2, HLA-B, GBGT1, TCF21, NTF3, GNB1, NETO2, GCLC, UBE2C, PSMD4, CX3CR1, ORMDL3, ADAP2, XRCC6, PLP2, LITAF, OR2B2, PHOX2B, TAF1L, MCIDAS, SPARC, MID2, ENPP1, ALOX5AP, AKT1, AHCYL1, ALG8, HERC2, MIXL1, SMARCD2, SLBP, CD81, FBXL8, ATP5F1D, DDAH2, DEGS1, ARF6, ME2, S100A7, INPP5D, SOCS5, GPER1, CLSTN2, NOD2, SLC11A1, HECTD2, NMNAT3, CD200, CYP7A1, MED12, MSH4, NTRK3, KCNA5, SAFB, AKIRIN2, GJA1, MRPS34, FSTL4, GBP6, HLA-DRB1, PLEKHA1, CPLX3, NTRK2, PLXNB1, SOX4, MIF, FEZF2, INPP5F, UBE2J1, NFATC4, BRD4, GPHA2, DMRT2, CHD3, AGO2, TRIO, CRTAP, VCP, ADCY9, RNF149, RPL21, UBE2G2, CYGB, CHMP1A, MTCL2, ACVR2B, ZNF554, ZMYND10, PTPRU, ERBB2, ATP5F1E, PLSCR1, UBE2Z, SCG5, PES1, TPM1, SETD7, DCAF1, TAF6, CCL3, P2RX7, SLC20A2, ANAPC4, RPS6KA2, TXNDC16, BMPR2, DDX11, TYMP, SSTR3, PGC, CTDSP2, PGR, CPN1, ZMYM4, FLRT3, BRCA2, STX8, GMFG, ASAP1, ZFYVE26, WASF2, TIAL1, IGFBP5, GATA2, ZDHHC9, ASCL1, VPS54, PIK3CD, ATP5PO, ABCC8, WNT3A, SCAMP5, RGS9, OR4C11, SLC4A2, IKBKE, TRIM56, OR12D1, RAB27B, PDE8A, OPA1, TAF9B, SHOC2, CENPE, PEX6, SMARCC2, ROS1, PCSK9, GNRH1, AGAP6, KLF7, ABCC6, GPX1, MRPL53, IFIT3, GJB3, ZNF354A, IL6, GPR50, TGIF1, KCNB2, DBN1, TUBB2B, PIGN, EDN1, PPP2R3C, ABI1, MRPL4, MAP2K7, SRF, ATP1A2, ATP2C2
Column: pone.0200003.s006.txt--Unnamed_526

Genes (290): TRAK2, SPAST, PAFAH1B1, ZC3HAV1, PPARG, MRPS11, RPS6, KDM2B, ABCA4, STRIP1, INS, RPL3L, HDAC5, SDCBP, H3C2, IPPK, OR4C12, RPL37, ABI1, HPCA, ABHD2, DNAJC3, CNTNAP2, EGFL6, DUSP19, SESN2, SRD5A2, GNG10, FOXA1, GDF7, BMP7, SNCG, PDE12, SEC13, FBXO8, MYLK2, STX7, NPR3, DLL1, CCKAR, ARL13B, IL18, CNST, TNNC1, CNTN1, GPX1, IFNW1, FLRT1, CCN2, YWHAG, NR1H3, NRP2, TAF5L, IFITM5, CASP4, PSMC2, VAPB, TGFBR2, EP300, ANXA4, EPS8, PLIN5, TADA2B, DPYSL3, CAPN2, PRKX, RNF19B, BCAS3, WNT7A, OTULIN, CDKN2A, SOCS7, JUND, FEZF2, PLN, ECSCR, SMC1A, NHERF2, DNAJB2, ADD3, CDK5R1, TAS2R40, TAMM41, SLC5A5, LSM10, ADAMTS7, LYN, ONECUT2, NOTCH1, SCD5, NFKBIA, OR52P1, INPP5D, TNFRSF10B, QDPR, MEIS2, LMTK1, FKBP4, TEX261, PTPRJ, CD8A, KLHL8, STAT5B, MMRN2, KIT, PDE2A, TRAPPC3, PBK, PKD2, KRT33A, CALHM3, WWTR1, OR1A1, LAT2, KIF20B, PIK3CD, BRIP1, VDR, RPS6KB1, P4HTM, ASGR2, PTPRH, FZD3, HTATIP2, RELB, ADRA2C, CHCHD5, KCTD11, CLCN6, SREBF2, CNOT10, APIP, SLC17A5, CACNB3, AMOTL2, EPHA7, DNPEP, MAD2L1, SLC4A1, IVL, PCDH19, RAE1, TMEM225, RPL7A, MAPK3, CLEC16A, RHBG, DCUN1D3, DENND4B, ASCL1, LRP2, PLSCR1, ARCN1, ZNF148, ATP6V1G3, TNRC6A, SLC25A21, PNLIPRP2, ABCC5, MYO16, CYP19A1, COG2, TPGS1, FGF10, NEFL, GMFG, IFNLR1, SETX, E2F1, HSPA8, NOX3, SLC35D2, AP2S1, COX4I1, FOS, ARRB2, ALDOC, TRIM27, KCNAB2, CXCL6, C1R, CNOT8, GSS, PTTG1, CDX4, CCT8L2, SAXO6, MECOM, CAMK2D, KCNQ1, RELN, PTGS2, C19orf12, KCNH2, VEGFA, MRPL52, DLG1, RYR3, LCK, PPP1R7, H3C4, AKT1, KCNB2, PIKFYVE, FCER1G, MTNR1B, CDCA8, BIRC3, RCC1, HOXC4, TCP1, PRKCQ, PRKD2, CCT4, TNIP1, MGST3, THRB, SRD5A1, CUL7, OR51A2, PHC1, DNER, CYCS, ABCA13, ARHGEF7, CDKN1C, DEFB4A, SNAPIN, STX6, PLA2G12B, MARK4, ALOX15B, PSIP1, SOX10, FANCM, IL13RA2, DAB1, SNW1, CLSTN1, PARP4, KL, ADIPOQ, ZNF236, ZFAND4, ACVR2B, CNIH3, PPIF, KLF2, SUMO2, AGO3, NEO1, SIAE, BTK, CSRNP2, ARHGEF15, PDCD5, NUP62, RAPGEF3, MRPL24, BARHL2, TRPC6, SNX19, CHSY3, NFKBIE, FZR1, PTF1A, TNIK, SPTBN4, MSX2, CENPF, ANXA2, NUP214, CMTM6, CYP2A13, PKD1L2, PAWR, ORAI1, RHOA, CCL16, PPP2CA, EN1, CD59, LRP4, PRKCE, TAC4, P2RY1, CD79B, C14orf93, PTPRC, TNF
Column: pone.0200003.s006.txt--Unnamed_527

Genes (293): CHMP7, YBX2, PFKFB4, JAK2, SAP18, GRIA1, AKAP9, EMX1, RET, SLC30A8, KLHL6, OR2T2, AURKA, EHD1, UBXN2A, UBIAD1, OAS2, IFNA8, SLC35D1, CELSR1, BST1, KCNJ4, MRPL11, PDCD10, HSP90AB1, PPM1A, LILRB4, IFT54, GSX1, MSH6, CDS2, MAP3K4, CHD7, E2F1, ZNF268, RBM4B, RGS20, IL21, UHRF1, RAF1, NAPG, SLC41A1, SH3PXD2B, SMAD7, DCN, DNMT1, PIAS2, DHX35, TMEM64, EPHA4, MSN, PLCG1, ZNF8, PLCZ1, PDC, CCL21, GUCA1A, CSK, AGT, GATA4, PABPN1, GPR143, ZNF724, USE1, ITGAV, CASQ1, PSMA7, TSPAN32, ARHGEF2, AGRP, CYP1A2, TGFB1, NRXN1, CD163L1, DST, PBLD, CXCL13, PYDC1, NPSR1, OR2AG2, WASHC5, DTX2, POLR2L, DLGAP2, TRIM27, WDR62, LONRF2, SURF4, PIK3C2B, SGCB, PCID2, UBE2B, PSMB6, NMB, TAF4B, ORMDL3, PTK2, OGN, RAD51B, PIKFYVE, PDE4D, SYCP2, SRSF9, IL12A, SCG2, HSD17B2, PAM, WNT9A, PCLAF, NDUFB5, CCN2, COMT, CLTCL1, GPR153, ARL6IP5, TRAPPC1, JAM3, RINL, HACD3, GABRA6, PRKAG2, PKN1, FZD5, PDCD6IP, RADIL, ISG15, FBH1, HMGB1, KCNA5, PTPN6, PTPN23, AHCYL2, OPRL1, MDM4, LGALS1, NFATC2, ATP5MF, MAP3K7CL, LMTK2, ADCYAP1, PRKAB1, CYP27A1, XYLB, CD24, SLC9A9, NAA38, TIE1, GPR68, SPICE1, CENPH, AGBL5, SLC38A5, CCL2, PSMD11, ANG, AVPR1A, TRIM40, FLT3, PPM1L, GOSR2, KCNJ11, TFG, EFHC1, RNF8, SORT1, HAS2, OIT3, DEAF1, TIGAR, SLC16A1, NOX3, TNFRSF4, ARL2BP, GSTO2, SLC25A44, RAB5B, ID3, SRGN, PRKCSH, VRK1, SCAMP5, FXYD2, STXBP1, CAPRIN1, DLG3, WNT3A, ACACA, ID1, COASY, RPS6KA5, PER2, SF3A3, TIPE3, RELA, ITM2C, SLC25A2, AKR1A1, KLRC4-KLRK1, CD209, CDH11, SEMG2, ATP2A2, SIRT2, HMGCS1, SFRP1, PLPPR4, DNAJC1, ATF3, AGTR1, OR2D2, FGFR3, FOXJ2, GALNT2, DEFB115, OR7C1, FBN1, ARAP3, PIGK, INSR, RBBP4, PITX2, GUCY2D, ST8SIA3, SEC11A, LGR4, CPEB2, VCX, AP2S1, NFE2L2, MELTF, FRG1, COL1A1, GALR3, COPB2, DNM2, KGD4, PKD2L1, ABCC9, PPARA, HDAC9, LRP6, PQBP1, OSR1, MIXL1, YWHAB, FBXO21, HTR2A, DLL1, NDC1, LAMP1, DHODH, ANKRA2, P2RX5, IL11, B3GNT8, DYNLL2, BAIAP2L2, CAMK2A, SEMA4D, RAB10, FGF8, SCX, CCL25, CDKL5, GPR37, UBE4A, RIN2, ADAM9, GATA6, DEFB114, FOS, ALOX15B, NLGN4X, DHRS3, TXN, STN1, CD81, NRG1, DEFB123, LCK, TNFAIP1, FEZ1, FGF18, CALY, CLK2, LMCD1, XBP1, KLK6, ITGB3, SKIC8, ZNF561, FKBP1B, OR10J1
Column: pone.0200003.s006.txt--Unnamed_528

Genes (291): ODC1, CMA1, FLOT1, RBMX, CHST8, CLTB, OR5A1, CTNND1, PTGS1, VAV2, CAV1, APOBEC3H, L1CAM, WRAP73, SCARA5, LTA, ITGA2, GREM2, ANAPC4, STRADB, CAMK2D, ARHGDIB, NLGN4X, GDI1, ZP4, PTPRM, CLCF1, POLR3A, PAX9, SEMA4C, ZHX2, DBNL, MBD3, EXOSC9, NFATC3, OPLAH, HSP90AA1, PRKACA, SLC4A7, AKT1, MPPE1, HOXC13, PSMD3, PHF6, ACVR1B, CCL4, PPP1R42, RPL7L1, STXBP1, H1-5, TMEM64, ELAPOR1, ANO3, GABRR1, PKD1, PYY, FGR, SH3GL1, GPI, MAK, AGTR2, PTGDS, GDF9, ACACB, DCTN3, CTCF, COL6A2, MAPK8IP2, SETD1B, TSPO, MRPS30, ATP2B1, EXOC4, OGT, HOXA11, CTSH, MSL3, FSHB, NRK, PCDHB2, SLC61A1, OR8K5, FOXL2, OR52E8, ITIH1, ICAM1, LIMK2, B4GALT4, MCUB, TMEM259, LRWD1, SNCA, ADGRG4, TPD52L1, ESRP1, HTRA2, HACE1, SEC13, CHMP2A, PANX1, NCOR1, HTR2B, HDAC6, BAIAP2L2, USP45, LGALS9, STRN3, PRKAR1A, CSPP1, FKBP1A, PARG, STARD10, CPVL, PRDX5, GNB1, HDAC3, GAS2L3, DVL2, OR10G4, RC3H1, FLRT3, KCNG3, SLC25A13, CCL3L3, NEFL, WNT6, SERPINF1, DPF1, ADAP2, ZNF496, FMR1, BEX3, NT5E, CTDSP1, FGD2, CEP43, KLHL23, CYP19A1, SREBF1, RPL26, LYPLA2, SDC2, MAP1LC3A, C1QTNF2, IL12RB2, ATAD3B, PPARGC1A, NME8, ZGRF1, BMP5, CORO1A, RBMY1J, RFTN2, TNFRSF14, CST8, AKR1C1, EPHA8, HCN2, URM1, PDE4A, P2RX1, CDH23, GDF5, PPP2R1A, NEK3, CELSR1, NPPB, RENBP, ULK4, PRTN3, PTK2, OPN1MW2, DIAPH1, LAT2, PRKAG1, ENTPD5, PKD1L2, UTRN, CNOT6, ACSF3, FANCF, BHLHE40, ZW10, RASGRP3, RTN4R, KIT, FBH1, KCNH1, CEBPB, CCBE1, PIP4K2C, SIRT2, RAB1A, LMTK3, EVL, IL6R, OR2T5, HSPA1L, LONRF1, SPPL3, NRF1, XBP1, FGF13, NMBR, FGFR4, NFKBIA, GNAT3, EPHA4, ULK3, LRRC7, GNB2, BLOC1S1, RPA4, DBP, C8B, ENPP2, PBX3, PHAX, KCNAB3, PRICKLE1, DCTN2, LGALS7B, KCNV2, NGFR, WWTR1, NSG2, P2RX7, FRS2, TMED6, FGF10, PAK1, DUSP9, DEFB103B, PLEKHH2, NF2, TMC2, JPH4, SGPL1, SIK2, XRCC5, CACNG5, BRPF1, CLP1, CCNB1, RAP1GAP, ARHGEF2, VAMP3, SFRP1, SPG11, LEP, MAP4, ITPR1, ATP6V1D, DYNC2LI1, BRCA2, CIDEB, KEAP1, TBC1D2, BAD, ABO, CAPNS1, ARHGAP39, HLA-DQB2, KRAS, RAB7A, LDHD, GTPBP8, CUL3, KDM4C, WNK1, PSPN, LPAR1, P2RY2, TMTC1, GSK3A, CTNNA2, ZMYM3, FOXA1, FBXO22, CCL17, EYA1, PTN, IRF3, GPAT2, PLN, POMT1, PDPK1, AR, EIF2AK4, MARK2, CRHBP
Column: pone.0200003.s006.txt--Unnamed_529

Genes (293): RNF2, BRAF, PALM, BIRC2, HIPK2, EIF3H, RABGAP1, SULF2, KRTAP5-7, COL8A1, UQCRC2, PALB2, FGFR1, ANGPTL3, MMP3, KRT3, NBN, PRKG1, CCNB3, EEF2K, LBP, CUL7, OR2Y1, TPM1, VHL, RPL6, SORCS1, NFRKB, EHD1, ADAM17, CCNY, TRPS1, PEX19, PGAP1, DYNC1H1, GOLPH3L, PAQR9, TNKS, DENND1A, RSPO2, GNG11, VDAC2, IL11, RASD2, TMEM59L, CYP2A6, UCHL1, OR5K2, CALCOCO1, OR11H1, SYTL5, CCNB1, CTBP2, DEDD, INTS6, C3AR1, JAK2, SSBP1, ARHGEF16, ATP5PO, IKBKG, NCAPG2, RASGRP4, TTYH1, CCK, WNT5A, RAF1, RPS6KA2, AHSG, GDF10, CLSTN2, NFIL3, ANK3, SYNGAP1, PSME2, SPRED2, IL17RD, ADRB3, FZD5, PTPN22, DAB2, TGM2, NDUFA11, RBM14, TRIB2, MUS81, KCNE5, RBFOX2, SMAD7, NDUFS7, PSMD5, MT3, NDRG4, ATP6V0D1, INHA, TBCK, NPPA, CHAF1B, DERL1, MAPK9, ANKS1B, ABR, HLX, DUT, CXCL13, NUP153, TSPO, PLPPR3, P2RX4, GLRA1, SLC25A15, CCS, SLC25A19, KCNH4, TBX3, CPSF3, CHI3L1, GNPAT, RANGRF, PPP2CB, SCG3, HMGB1, GTF2H1, ST8SIA6, ITSN2, PSMF1, GNAI1, PREB, CDO1, RNF13, AKR1C2, CYP2D7, TRIM72, STAR, EIF4A3, PKDREJ, BMP4, IFNA8, HAUS6, NKX6-1, PLA2G6, PRKRA, ALDH1A2, ITGAL, DYNLL1, PRKACG, BCL11A, BLK, XPNPEP2, GPR22, FGF4, PACSIN2, QSOX1, UNK, USP17L7, SDC4, PTPN5, NPEPPS, NUP155, MTA1, CDCA7L, BIRC6, IKZF2, PYGO2, TRPC7, NUP98, CSDE1, GABPA, MAG, USP46, STXBP2, WNT11, ANAPC15, PRMT7, BMX, DRD2, FRZB, PTPRZ1, NMT2, UNC5B, ANAPC4, TNFRSF10C, SSX2IP, TRIM38, DDX24, BPI, OLFM1, TFAP4, HOXD10, PPP1R14D, ATP6V0C, TLR9, RPL19, RELA, MMP13, ANKRD1, GBP5, ABI1, APOH, IFI30, CEBPB, TIPARP, ADGRL1, PTGER4, GRIK5, EZR, OSTC, ADCY7, ZNF174, SLITRK4, SPINT1, DYNC2H1, BBS2, NUMB, CCDC40, NMRK1, RTF1, POPDC1, HYAL4, CFAP184, DUSP6, TBC1D30, AKAP6, GPRC5B, SLC38A2, OR4Q2, NOX4, ELFN1, ADAM10, CPLANE2, SOCS7, PRMT8, STK11, CHD8, AGTR1, PTPN14, WHAMM, HLA-DQB1, LMNA, IMMP2L, NMNAT2, C2, NPY, MC4R, EYA2, RNF133, NR0B1, FFAR3, EIF3F, VRK3, GDA, NDUFS1, CAMK2N1, ISG15, DISC1, CBX5, GSTK1, AJUBA, BAG3, REPIN1, AGAP2, DFFA, RGCC, PITX3, PEMT, MSC, GOSR2, CDKL5, UBE2G2, VPS33A, TICAM1, PKN1, GYS1, UBQLN1, HGSNAT, TIMMDC1, KALRN, ITGA2, CIC, SLC30A9, FLACC1, MX2, OGDHL, LEPR, POLR1B, GATA5, RAC1, ADAMTS20, NLRP3, FSTL4, RAB7A, GNA15, KCNB1
Column: pone.0200003.s006.txt--Unnamed_530

Genes (292): CSF1, BMI1, NDRG4, RPS6KC1, KCNA3, FIS1, LPAR1, PLXDC1, FZD8, SBK1, BARHL2, ARF6, DCLRE1B, DAB2, ITPKA, JAK2, TYMS, TFAP4, RFC5, KCNIP4, CRYAB, GLRX5, CCNT2, ELF5, MAP1A, RB1, L2HGDH, CXCL10, TSEN34, GUCA1B, OR2H2, AGT, CAMSAP3, VIL1, SERPINE1, GDAP1, STAT2, DPY19L3, SCYL2, GPR143, NR6A1, TSEN15, ATP5IF1, NFATC2IP, H4C11, HMGCS2, SMAD1, GNLY, CDX2, ESR1, FZD5, DUSP18, FEZF2, SNAI1, MTSS1, ALOX15, SNX3, RPL13A, APOE, DERL2, CEBPA, GPR156, SNAPC1, ABL1, APOA2, ZC3H12A, CHRNE, UBR2, MELK, PLXNA3, PKD2, ALX1, INO80, RGP1, HLA-DRB3, MUCL1, UTS2R, KIRREL2, EN2, DRGX, MAP3K2, STC2, OAS3, LY6D, NUDT5, P2RX7, IL10RB, F3, NFKB1, CCK, HHAT, NLGN1, PHF12, CD46, ABCB6, MAG, RPS27L, AHR, SEC13, MAPK1, EBF1, ADAM9, CASQ1, SLC1A1, TIAM1, KRT17, RPS16, PLCXD3, NRP1, SSTR3, GLB1, RGS5, NF2, KDELR2, ERN1, BCL2L1, CRX, CAPN1, PRKCD, PEA15, IGF1, MYO1F, DISP3, SCN10A, CXADR, SLC8B1, KCND3, SIAH2, ANKRD11, RAD54B, BABAM2, FUOM, MKKS, HSP90AB1, UNC13A, EVI5L, CACNA1G, NR1H3, STAU1, COL1A2, CUL4B, TRPC5, PCDHB2, TLK1, CORO1A, TLX1, STAT5A, GATA6, VPS4A, ADAP1, TTL, MED12L, UBE4B, LAS1L, CHD5, CUX1, ATP2A3, UBR3, CACUL1, PPARG, MARCKS, RBKS, CRHR2, SLA2, EPHA2, FASN, SHROOM4, FANCL, DENR, SOCS3, BIN1, FBXL3, NPY1R, TRNT1, FBXW11, FNIP1, MDFIC, PTPN6, MMP9, FADS2, CCL3, ADAR, ATP1B2, MAP1S, ACVR1B, GABARAPL1, CACNB4, NAPSA, SLX4, LBP, TAP1, ID2, RORB, TWIST1, CRMP1, SLC26A5, R3HDML, TP63, VCAM1, TNRC18, RBBP8, NME5, FOXN4, PSMA4, FOXM1, LEFTY2, ZNF419, AGO1, DHPS, COX16, GTPBP4, RIGI, PAK1, MYCN, TENM1, PLA2G4A, SCAPER, PIAS3, AGPS, NRK, PEBP1, NFIX, MAP1B, TRPV4, OR8D2, GFI1, KIDINS220, PIP4P2, SPEN, MAST3, OR2A42, CXCR3, PPM1A, CFAP410, PDHX, ATP6V0E2, SEMG1, PSMD6, TK1, CRYGC, FGR, P2RY12, IQSEC3, CLCA1, CD28, IDI2, ERH, PLEKHA1, FGF14, CYP4F8, RAB3A, CAPN7, AP2M1, DBT, SLC2A5, CCDC62, FBXW7, ARRB1, RPL35A, VPS45, KCNQ2, NFRKB, S100A14, FLCN, NTRK1, SPTBN1, IP6K3, EIF4B, IRAK1, CCAR2, KCNH5, CCL13, MRPS28, CTHRC1, LTBP4, EMP2, PDCD10, DBN1, CLIC6, GTF2F2, SYT7, GLI2, MALSU1, HLA-DQA2, PIP, AXIN2, GFAP, HLA-G, CXCL12, ITGA5, PRDX3, TSKS
Column: pone.0200003.s006.txt--Unnamed_531

Genes (293): KRT13, FUT3, TUBB4B, TTC5, PLCD4, ITGB3, TMEM216, PLN, MYO16, DCAF7, PPA1, KCNA1, TCHP, ARHGEF28, SEMA7A, YBX3, PKN2, ST3GAL4, NCOA2, TOLLIP, SFXN2, NOTCH1, EIF5A2, LAX1, DMAP1, LRRTM3, RBBP4, MTPN, MYL6B, DEFB118, PLPPR5, ADRA2C, MED25, NF2, SEMA3A, TGFB3, TNKS2, NFIX, ISY1, GRM8, RPTOR, MARCKS, IL36G, SRSF5, PDE6H, MUL1, AGAP1, IGFBP4, FOSB, NR4A2, TUBGCP3, TMEM176A, IFNAR2, PROK1, CNR2, SLITRK6, SCRIB, CUL4B, ZNF570, TSHR, CASP9, PPP3CA, NAGK, IL22RA2, ATP2B2, USP44, CSF3, AVIL, WNK4, ULK1, RPL27, SIAH1, CCM2L, FUCA1, ZFPM2, CCR1, SLC25A19, ATAD3A, SRSF11, SIX1, SATB2, TCF7L2, LHX2, EIF3B, FGF9, VSX1, WWC1, DOLK, MRPS18A, TMED2, TRAF4, OR4K13, GPR17, GNG10, ADAM9, COMMD1, MPP2, TRPC6, NPHP3, PJA2, SNCA, CRIPTO, TLR2, TMOD3, XCR1, PTPRM, STT3B, FEZF2, EPHA5, CHRNB2, KLHL20, RAB6B, ATM, NFASC, CABIN1, ZPR1, PYCARD, H4C3, CXCR3, OR10AC1, SIPA1L3, SCARB1, NALCN, KIF11, SNAP29, FYB1, ANAPC16, PRRX1, AKT2, TBC1D10C, SOX10, TEK, ROR2, TMIE, CHD7, SIPA1L1, AMOT, PAWR, MTA1, FXYD4, PCYOX1L, ATP1B2, BCOR, NPR3, ANKS1A, CD1A, MAPK3, ATP5MF, UMOD, EYA2, AKIRIN2, ACIN1, HLA-E, BAX, CLTA, HTRA2, CCL15, STIL, DRD1, APAF1, RNASEH2A, ESRRG, GSTO2, SSTR4, SIRT1, GIMAP5, MARK3, UIMC1, CDK5RAP3, RUBCN, CX3CL1, KIF22, NPY2R, C1R, DVL1, DHX29, GPX6, ISL1, MRPL30, PALM, MT1G, TMC2, S1PR3, HSPA5, PPP2R1A, CASP2, PSMF1, DCXR, IQGAP2, FLRT3, PAICS, PIAS4, MLANA, TGFB2, RBPJ, VPS72, GTF2H2, TERF1, PTPN1, MEGF8, CEP290, ITGB1BP1, UMODL1, NPY5R, DPY30, NOS1, DNAJC5, MYOCD, MXI1, CDH13, NUAK1, SMNDC1, LIN28A, OR2T27, MAST2, CCL3L3, HSD17B4, DNM3, CIITA, PRMT1, NOP58, PCDH8, LARP1B, CLCN5, FABP5, AMBP, PRKAR2B, ZFYVE9, DDX6, HS6ST1, SRSF6, VEGFD, KLHL25, FBXO31, ABL2, VIPAS39, NOXA1, CEACAM5, PLD2, GMEB2, PRDM1, TRIM24, FNTA, MVD, ODAD1, PRKAR1B, DLD, CECR2, AKR1B1, IL1B, ANXA5, HKDC1, IFNA4, ADAMTS13, FLT3, KCNA3, REEP1, PEMT, DNLZ, DTX1, LGALS1, UNG, RPS4X, PARK7, MBD1, THNSL2, CDK5RAP1, PRKCD, COQ8B, XKR8, CDO1, MIOX, GABRD, VAMP3, IL1RN, VPS35, LMNA, SLC17A1, CASS4, OLR1, SERPIND1, PSMC3, NUP62, RHAG, PAPLN, SLC2A8, DEPDC5, PCSK5, SEZ6L, USP15, KBTBD13, VPS33A, NET1
Column: pone.0200003.s006.txt--Unnamed_532

Paper: PMC6049916 (part 107 of 145)
